Paper: PMC12380322
Gene lists read by software from the paper's tables and supplementary files (Rummagene). Names were converted to human gene symbols, whatever the organism studied; row order is not kept.

Column: pone.0330827.s005.xlsx-Table_S1-Gene
Genes (6): TEK, ELL, USP8, BCOR, PPP6C, SDHC
